Paper: PMC11998505
Gene lists read by software from the paper's tables and supplementary files (Rummagene). Names were converted to human gene symbols, whatever the organism studied; row order is not kept.

Column: jvi.02205-24-s0001.xlsx-28kDa-Gene_Symbol
Genes (240): ABCA12, ACTA2, ACTB, AIMP2, AK2, ALDH3A2, ANP32A, ANP32B, ANXA2, ANXA4, ARAF, ARCN1, ATP23, ATP5F1A, ATP5F1B, AZI2, BIRC2, CA2, CACYBP, CAMK1, CCT2, CCT8, CDK1, CHCHD6, CHMP1A, CHTOP, CKB, CLIC4, CNOT9, COA7, COIL, COL4A2, COMT, COMTD1, COPG1, CPOX, CPSF4, CPVL, CUTC, CYC1, DCK, DDAH2, DDOST, DDX6, DECR2, DENR, DHFR, DHRS4, DHRS7B, DHX29, DIABLO, DNAJB1, DPH6, DPM1, ECI1, EEF1A1, EEF1B2, EEF1D, EIF3I, EIF4E2, ENO1, ERGIC1, ERP29, ETFA, ETFB, EWSR1, FKBP3, FRAT1, FRAT2, FUS, GCDH, GCLM, GCN1, GID8, GINS4, GSTO1, GTF2I, H2AC1, H2BC1, H2BC3, H3-4, HAGH, HEXB, HLA-DQB1, HNRNPA2B1, HNRNPD, HNRNPDL, HSP90B1, HSPA1A, HSPA1L, HSPA5, HSPD1, HTATIP2, IMPA1, INTS6L, IRS4, KCNAB1, KCNAB2, KPNA2, KPNB1, LDHA, LDHB, LGALS3, LSM14A, LSM14B, MAGT1, MARK1, MARK2, MIS18A, MITD1, MRGBP, MRPL2, MRPL28, MRPL46, MRPS27, MRPS7, MTAP, NAMPT, NAP1L4, NCLN, NIT2, NUBP2, NUBPL, NUCLEOLIN, PAFAH1B2, PCBP2, PDHB, PEF1, PGAM1, PGLS, PHB1, PHGDH, PIMREG, PKM, POLD1, POLD3, POLDIP3, POM121C, PSMA3, PSMA4, PSMA5, PSMA8, PSMB7, PSMC2, PSMD8, PSMD9, PSME1, PYCR3, PYM1, RACK1, RAF1, RANBP1, RAVER1, RBPMS, RDH11, RIF1, RNF114, RNMT, RPA1, RPA2, RPL14, RPL24, RPL7, RPP30, RPS3, RPS4X, RPSA, RSU1, RUVBL1, RUVBL2, SBDS, SCAND1, SCO1, SENP2, SERPINH1, SFXN1, SLC25A1, SLC25A10, SLC25A11, SLC25A15, SLC25A21, SLC25A22, SLC25A3, SLC25A35, SLC25A4, SLC25A5, SLX9, SNRPA1, SPIN1, SPIN2A, SPR, SRPK1, SRPRB, SRSF4, STARD3NL, STK38, SUCLA2, SURF1, SYNGR1, TACO1, TAF10, TAF6L, TAF9B, TANK, TBK1, TECR, THRAP3, TIGAR, TIMM29, TIMM44, TMEM177, TPD52L2, TPI1, TRIM21, TRPT1, TSLIG2, TUBA1A, TUBB, TUBB1, TUBB2A, TUBB3, TUBB4A, TUBB4B, UBA52, UQCRC2, VAPA, VAPB, VDAC3, WRNIP1, XPOT, YBX1, YIF1B, YWHAB, YWHAE, YWHAG, YWHAH, YWHAQ, YWHAZ, ZBED3, ZNF326

Column: jvi.02205-24-s0001.xlsx-50kDa-Gene_Symbol
Genes (204): ACTB, ADCK1, ADSL, AIFM1, AKAP8L, ALDH1A1, ALDH1A2, ALDH1A3, ALDH1B1, ALDH2, ALDH3A1, ALDH3A2, ALDH5A1, ALDH6A1, ALDH7A1, ANXA11, AP5Z1, API5, ATP1B1, ATP5F1A, ATP5F1B, ATP6V1B1, ATP6V1B2, ATP6V1H, BCLAF1, BSG, BYSL, C5orf15, CALCOCO2, CANX, CCDC85C, CCNA2, CCT2, CCT4, CCT5, CCT6A, CCT7, CCT8, CD2BP2, CDC37, CDC42EP1, CHEK1, CLPB, CNDP2, COQ8A, COQ8B, CYP51A1, DARS1, DCAF15, DDX1, DDX6, DES, DHCR24, DIS3, DNPEP, DYNC1LI2, EARS2, EEF1A1, EEF2, EIF2B3, EIF5, EIPR1, EWSR1, FAF2, FAR1, FASTKD1, FIGNL1, FKBP4, FKBP5, FKBP8, FLAD1, FOXRED1, FSCN1, FUCA2, FUS, G6PD, GAPVD1, GLUD1, GRWD1, GSR, GTF2I, GTPBP6, HARS1, HEXA, HNRNPH1, HNRNPH2, HNRNPU, HSP90AA1, HSP90AB1, HSPA1A, HSPA1L, HSPA2, HSPA5, HSPA8, HSPA9, HSPD1, IMPDH1, IMPDH2, IPO7, IRS4, KBTBD4, KPNA2, KPNB1, LAP3, LMAN1, LPCAT1, LPCAT4, LSM14A, LSM14B, LYZ, MAP3K20, MLH3, NAMPT, NAP1L1, NAP1L4, NHSL3, NMT1, NOP56, NSUN5, NT5DC2, NUCLEOLIN, PAPSS2, PCK2, PCYOX1, PDLIM7, PHGDH, PMPCA, POLE2, PPM1F, PPP2R1A, PRKAR2A, PRKAR2B, PRKDC, PRMT5, PRPF31, PSMD4, PTBP1, RAD23A, RBBP4, RBBP7, RBM23, RCC2, RCN2, RPA1, RPN2, RRP1, RUVBL1, SACM1L, SAMM50, SCAF11, SDF4, SEC62, SELENBP1, SET, SF3A1, SHISA6, SHMT1, SHMT2, SLC1A5, SLC25A4, SLC25A5, SLC30A9, SMARCE1, SMU1, SPINDOC, SPTLC1, STK38, STK38L, STXBP2, TADA2B, TANK, TBK1, TCP1, TFG, THRAP3, TLN1, TP53, TRAF2, TRIM21, TUBA1A, TUBA1B, TUBA1C, TUBA4A, TUBAL3, TUBB, TUBB1, TUBB2A, TUBB2B, TUBB3, TUBB4A, TUBB4B, TUBB6, UBA52, UBAP2L, UGGT1, UGP2, VIM, VPS35L, VPS4A, VRK3, WARS1, XPOT, YBX1, YBX3

Column: jvi.02205-24-s0001.xlsx-80-120kDa-Gene_Symbol
Genes (392): AARS1, AARS2, ABR, ACAP2, ACIN1, ACLY, ACO1, ACO2, ACTA2, ACTB, ACTN1, ACTN4, AGO2, AKAP8, AKAP8L, ALDH1L1, ALDH1L2, ALG13, AMPD2, ANAPC2, ANAPC4, AP1G1, AP1G2, AP2A1, AP2A2, AP5B1, APBB1, APEH, ARFGEF1, ARHGEF2, ARVCF, ASCC2, ATP1A1, ATP2A1, ATP2A2, ATP2C1, BBS7, BCL2L13, BCLAF1, BIRC2, CAD, CAMSAP3, CAND1, CAND2, CANX, CCAR2, CCDC8, CDC27, CHPF, CIP2A, CKAP2, CLASP2, CLTC, CMTR1, CNNM2, CNNM4, COG1, COG3, COG5, COPA, COPB1, COPB2, COPG1, COPG2, CPT1A, CSDE1, CSE1L, CTNNA1, CTNNB1, CTNND1, CUL4A, CUL4B, DCAF1, DDB1, DDX1, DDX20, DDX21, DDX27, DDX50, DDX51, DDX6, DHTKD1, DHX15, DHX36, DHX9, DICER1, DIS3, DNAAF5, DNAJC10, DNM1, DNM2, DOCK1, DYNC1H1, EEF1A1, EEF2, EFTUD2, EIF2B5, EIF3B, EIF3C, EIF4B, EIF4ENIF1, EIF4G2, ELAC2, EMILIN3, EPB41L5, EPRS1, ESYT2, EVI5L, EWSR1, EXOC1, EXOC2, EXOC4, EXOC6, EXOC6B, EXOSC10, FAF1, FAM91A1, FANCD2, FIRRM, FLII, FLNA, FLRT1, FUS, FXR2, GANAB, GAPVD1, GBF1, GCN1, GEMIN4, GFM2, GGT7, GPHN, GRAMD1A, GRIPAP1, GSN, GSPT1, GTF2I, GTF2IRD2, GTF3C3, GTF3C4, GYS1, HACE1, HDX, HECTD3, HELLS, HIC2, HNRNPR, HNRNPU, HNRNPUL1, HNRNPUL2, HOOK1, HSP90AA1, HSP90AB1, HSP90B1, HSPA4, HSPA4L, HSPH1, HTATSF1, IARS1, IARS2, IKBKB, IKBKE, ILF3, IMMT, INTS1, INTS4, INTS6, INTS6L, INTS7, INTS8, IPO13, IPO4, IPO5, IPO7, IPO8, IPO9, IQGAP2, IRS4, KAT2A, KAT2B, KDR, KHSRP, KIF11, KIF1B, KIF20A, KIFAP3, KPNB1, LAMP1, LAMP2, LARP4, LARS1, LARS2, LAS1L, LETM1, LONP1, LRPPRC, LRRC41, LYZ, MAGED1, MAGED4, MAN1B1, MAP1B, MATR3, MCM3, MCM4, MCM5, MCM6, MCM7, MCM8, MED16, MED25, MEX3D, MMS19, MOGS, MON2, MSH2, MSH6, MTHFD1, MTHFD1L, MYO1C, NAA15, NCAPG, NCAPG2, NCAPH, NCAPH2, NCBP3, NIBAN2, NKRF, NLRX1, NOC2L, NOM1, NPEPPS, NR3C1, NSUN2, NUCLEOLIN, NUP153, NUP205, NUP93, NUP98, OBI1, OGT, OPA1, OS9, OSBP, OSBPL10, OSBPL9, P3H1, P3H3, PALD1, PANK4, PATL1, PDCD6IP, PDE4D, PDPR, PDS5A, PDXDC1, PEX6, PI4KA, PIK3C3, PIK3R2, PIK3R4, PLCD3, PLEKHH3, PLOD2, PLOD3, PML, PNPLA6, POLD1, POLR1G, POLR2B, PPM1E, PPP1R21, PPP4R3A, PPP6R3, PRKCI, PRKCSH, PRKDC, PRMT9, PRPF3, PRRC2A, PRRC2B, PSMD2, PWP2, PYGB, PYGL, QSOX2, RAB3GAP1, RAB3GAP2, RADX, RANBP9, RASA4B, RBM12, RIOK1, RIPK4, RNF31, RPA1, RPS6KA4, RRM1, RRP1B, SCYL2, SEC63, SEL1L, SF3A1, SKIC3, SLC1A5, SLC25A3, SLC25A4, SLC25A5, SLC3A2, SMARCAL1, SMPD4, SMYD4, SORT1, SP1, SPART, SSRP1, STAT1, STAT2, STAT3, STRIP1, STRN3, STRN4, SUPT20H, SUPT5H, TANK, TAX1BP1, TBCD, TBK1, TBKBP1, TBL3, TCAF1, TELO2, TEX10, TFIP11, TFRC, TGOLN2, THRAP3, TLE1, TNPO1, TNPO2, TNPO3, TRAF2, TRIM28, TRMT1L, TSR1, TTC13, TTC27, TTC7B, TTI1, TTK, TUBA1A, TUBB, TUBB2A, TUBGCP2, TUBGCP3, UBA1, UBA2, UBA52, UBAP2L, UBE3C, UBR4, UBR5, UFL1, UGGT1, UNC45A, USP5, USP7, VAC14, VCP, VPS11, VPS16, VPS35L, VPS39, VPS51, VPS52, VPS53, WDHD1, WDR11, WDR91, WRNIP1, XAB2, XPO1, XPO4, XPO5, XPO7, XPOT, XRN2, YBX1, ZFC3H1, ZNF219, ZNF638, ZW10

Column: jvi.02205-24-s0001.xlsx-150kDa-Gene_Symbol
Genes (261): A2M, ABCC1, ABCC4, ACACA, ACTA2, ACTB, ADCY6, ADIPOR1, AHCTF1, AKAP12, ANAPC1, ANXA2, ARFGEF1, ARFGEF2, ARFGEF3, ARHGEF12, ARL6IP5, ATG2B, ATG9A, ATM, ATP1A1, ATP2A1, ATP2A2, ATP2B1, ATP7A, ATP7B, ATR, BCLAF1, BIRC6, BRCA2, BTAF1, CAD, CCDC88A, CCDC88C, CDIPT, CELSR1, CENPF, CEPT1, CHD4, CKAP5, CLDN12, CLN6, CNIH4, CNOT1, CNOT12, COPA, COX15, CPOX, CPS1, CPSF1, CUL7, CUL9, DDB1, DDX6, DENND11, DHX9, DICER1, DIDO1, DMXL2, DNAJC13, DOCK4, DOCK6, DOP1B, DYNC1H1, DYNC2H1, ECPAS, EDC4, EEF1A1, EI24, EIF3A, EIF4A1, EIF4G1, EWSR1, FASN, FLNA, FLNB, FLNC, FRYL, FUS, GAK, GAPDH, GAPVD1, GBF1, GCN1, GGCX, GHITM, GIGYF2, GOLGB1, GOLT1B, GPHRA, GTF2I, GTF3C1, H1-1, H1-2, HACD3, HEATR1, HEATR5A, HERC2, HM13, HNRNPR, HNRNPU, HTT, HUWE1, ICMT, IGF2R, IKBKE, INTS1, IQGAP1, IQGAP3, IRS4, ITPR3, KDM3A, KIDINS220, KNL1, KNTC1, LLGL1, LRBA, LRP1, LSM14A, LTN1, LYZ, MACF1, MADD, MAGT1, MAP1B, MAP4, MBOAT7, MDN1, MED12, MGA, MIA3, MT-ATP6, MT-ND1, MTOR, MYBBP1A, MYCBP2, MYH10, MYH11, MYH14, MYH9, MYO9B, NBAS, NCAPD3, NF1, NISCH, NPC1, NUMA1, NUP153, NUP188, NUP205, NUP210, NUP214, PASK, PI4KA, PIGG, POLA1, POLE, POLR2A, PRKDC, PRPF40A, PRPF8, PRR14L, PRRC2A, PRRC2B, PRRC2C, PSEN1, PTDSS1, PTPN23, RAD54L2, RANBP2, RER1, RFT1, RICTOR, RIF1, RNF213, RPA1, RPN2, SACS, SAFB, SCAF8, SCRIB, SEC16A, SEC61A1, SF3B3, SLC16A1, SLC1A3, SLC1A4, SLC1A5, SLC25A3, SLC25A4, SLC25A5, SLC27A4, SLC7A3, SNRNP200, SON, SORL1, SPAG9, SPG11, SPNS1, SPTAN1, SPTBN1, SPTBN2, SRCAP, SRRM4, STT3A, STT3B, SUPT16H, SUPT6H, SURF4, SV2A, SYNCRIP, TARBP1, TBK1, TBR1, TCOF1, TECR, THADA, THOC2, THRAP3, TLN1, TMEM165, TOP2B, TP53BP1, TPR, TRAF2, TRRAP, TSC2, TTC28, TUBA1A, TUBB, TUBB1, TUBB2A, TUBB3, TUBB4B, TUBGCP6, UBA52, UBAC2, UBAP2L, UBE2O, UBR1, UBR4, UBR5, URB1, USP24, USP34, USP9X, UTP20, UTRN, VWA8, WDFY3, WDR81, WNK1, YBX1, YBX3, YIPF5, ZDHHC13, ZFYVE26, ZMYM3, ZNF318, ZNF638, ZZEF1
